Paper: PMC10081388
Source: Rummagene, which extracts columns of genes from supplementary tables. Genes are given as human symbols even where the study used another organism, and not in the table's order.

Column: media-2.xlsx-ST7-Unnamed_8
Caption: in size (N~2.5M) and yielded hundreds of novel loci for smoking-related behaviors (summarized in **Supplementary Table 1**)
Genes (56): RANBP17, TENM2, SLC4A8, LMO3, EPHX2, ZBTB20, SCAI, FAM168A, ELOVL3, PCM1, KIF26A, BTRC, CDCA7, GGACT, PDE4B, NICN1, ITIH3, EMCN, SH3D19, GRM8, NYAP2, CHRNA2, IREB2, CLU, NRXN3, FTO, FBRS, JMJD1C, NCAM1, ZBTB16, SEMA6D, CHRNA5, BDNF, TMEM17, ASIC2, TRIM35, GPR137, GINS1, BSN, SIX3, KDM4A, MTMR2, OPRD1, LMO4, FAM163B, CHRNB2, SORL1, CHRNA4, RAB27B, JAZF1, ARFRP1, RGPD8, DRD2, DBH, FMNL3, RORA

Column: media-2.xlsx-ST8-Unnamed_8
Caption: in size (N~2.5M) and yielded hundreds of novel loci for smoking-related behaviors (summarized in **Supplementary Table 1**)
Genes (58): RANBP17, TENM2, PCM1, BSN, IREB2, SH3D19, ARFRP1, NCAM1, CHRNA4, TRIM35, LMO4, GALNT10, CLU, MTMR2, FTO, ZBTB16, SORL1, BTRC, CDCA7, CHRNA2, PXDNL, GGACT, ELOVL3, NRXN3, JMJD1C, FBRS, OPRD1, KDM4A, SIX3, KLHDC8B, GPR137, PDE4B, EPHX2, ITIH3, DBH, FMNL3, SCAI, ZBTB20, SLC4A8, CHRNA5, ABHD12, CHRNB2, EMCN, TMEM17, RGPD8, RAB27B, NYAP2, SEMA6D, LMO3, ASIC2, RORA, FAM168A, DRD2, JAZF1, KIF26A, FAM163B, GRM8, BDNF

Column: media-2.xlsx-ST10-Unnamed_11
Caption: in size (N~2.5M) and yielded hundreds of novel loci for smoking-related behaviors (summarized in **Supplementary Table 1**)
Genes (38): FAM163B, GINS1, CHRNA4, CHRNA3, ASIC2, CDC42BPA, PDE4B, FAM168A, MTMR2, BTRC, TENM2, RANBP17, SLC4A8, SEMA6D, PHACTR4, NCAM1, ARFRP1, LSAMP, KDM4A, CDHR4, CHRNB2, SYT17, GBX2, FBRS, ZBTB20, FTO, ITIH3, PHF21A, SPATS2, DBH, IHO1, STMN4, KIF26A, ELOVL3, CHRNA2, DRD2, EPHX2, PCM1

Column: media-2.xlsx-ST11-Unnamed_14
Caption: in size (N~2.5M) and yielded hundreds of novel loci for smoking-related behaviors (summarized in **Supplementary Table 1**)
Genes (43): SPATS2, RANBP17, KCNH3, ZBTB20, RNF19B, BTRC, KIF26A, MDM4, DBH, KDM4A, SCAI, FAM168A, PDE4B, SIX3, PHACTR4, FTO, PTPRF, MTMR2, TENM2, GINS1, CEP57, IREB2, DAG1, ST3GAL3, FBRS, RHOA, CHRNA4, SLC4A8, CHRNA5, NINL, SEMA6D, ASIC2, BSN, CHRNA3, LRRN2, GAPVD1, CTDSP2, H2BC9, TMEM54, PCM1, ARFRP1, EPHX2, CHRNB2

Column: media-2.xlsx-ST12-Unnamed_7
Caption: in size (N~2.5M) and yielded hundreds of novel loci for smoking-related behaviors (summarized in **Supplementary Table 1**)
Genes (39): CDC42BPA, CHRNA2, FAM163B, NCAM1, GALNT10, PCM1, RANBP17, CHRNA3, MTMR2, SEMA6D, FBRS, CHRNA4, TENM2, ARFRP1, KIF26A, CHRNB2, FAM168A, EPHX2, STMN4, FTO, SYT17, ITIH3, KDM4A, ABHD12, SLC4A8, PDE4B, DBH, PHF21A, GBX2, ELOVL3, DRD2, PHACTR4, IHO1, ASIC2, BTRC, SPATS2, ZBTB20, LSAMP, CDHR4

Column: media-2.xlsx-ST15-Supplementary_Table_15_Bonferroni-significant_results_p_2_63E-06_of_gene-based_association_analyses_MAGMA_for_TUD-EUR; media-2.xlsx-ST15-Unnamed_1
Caption: in size (N~2.5M) and yielded hundreds of novel loci for smoking-related behaviors (summarized in **Supplementary Table 1**)
Genes (81): VRK2, RNF13, SEMA3F, CNNM2, TRAIP, CTDSP2, FNDC5, PHACTR4, IHO1, S100PBP, CIMIP7, BDNF, CHRNA3, CLU, IREB2, KLHDC8B, RHOA, RABEPK, PBRM1, LSAMP, H2BC5, ZGPAT, RNF123, CHRNA5, P4HTM, BSN, GNAT1, MON1A, DBH, CHRNA4, YARS1, FAM76B, CEP57, GLT8D1, RHCE, DALRD3, NICN1, ARIH2, USP19, JMJD1C, LAMB2, CDHR4, CAMKV, RBM5, PPP6C, SLC25A20, UBA7, SEMA6D, USP4, APEH, MAST2, TCTA, PRKAR2A, QRICH1, UQCC5, GRM8, MACO1, MTMR2, MCRS1, OPRD1, TENM2, NEK4, GPX1, WDR6, ABHD12, ROBO2, AMT, ANKUB1, TRIM35, PTPRF, GINS1, CDS1, CHRNB2, IP6K1, NHSL3, DAG1, ITIH1, FTO, ST3GAL3, MST1R, MST1

Column: media-2.xlsx-ST16-Supplementary_Table_16_Bonferroni-significant_results_p_9_44E-07_of_gene-based_association_analyses_H-MAGMA_for_TUD-EUR; media-2.xlsx-ST16-Unnamed_1
Caption: in size (N~2.5M) and yielded hundreds of novel loci for smoking-related behaviors (summarized in **Supplementary Table 1**)
Genes (173): KDM4A, FCN3, SLC17A9, NR5A1, MAML2, FBRS, MAN1C1, RBM5, EEF1AKMT3, GPX1, MYEF2, PPP1R8, H3C8, HMGN4, BTN1A1, MAP4, TAF12, AGAP1, LRRIQ3, SRSF8, STX12, COL7A1, CHRNA2, BSDC1, KCNMB1, CIMIP7, PTPRF, C3orf62, SLC25A20, QRICH1, TMEM89, GRM8, PLET1, IP6K1, SKIC8, SLC67A2, SESN3, PTK2B, KLHDC8B, PDE4B, FAM163B, RPEL1, ZNF589, SZT2, NFASC, S100PBP, RHOA, RHCE, VRK2, CDS1, CAMKV, FPGT, LRRC53, SLC26A6, ELOVL1, MST1, NCKIPSD, APEH, CDC25A, USP4, PSEN2, IRX3, GBE1, MIXL1, UQCRC1, CWC15, MTMR2, WDR38, ST3GAL3, UCN2, SLC9A2, ARF3, PTAFR, PPP6C, SLC12A1, IREB2, CFAP57, CHRNA5, DRC2, RNF123, HYKK, TCTA, ZEB2, ANKK1, FAM76B, FBXW12, CHRNA3, ARPC5L, METTL1, PARP1, BSN, DIDO1, SHISA5, CTDSP2, AK2, SCN2A, ARIH2, PHACTR4, CRY2, RCC1, USP19, CDHR4, MARCHF9, MDK, NHSL3, RBM6, QARS1, ADAMTS7, ADAMTSL2, AMT, P4HTM, IMPDH2, LAMB2, ERMAP, AZIN2, COL20A1, PRKAR2A, SCAI, GOLGA1, FAM229A, DALRD3, SEMA3F, GINS1, CEP57, IHO1, STMN4, KDM4D, COQ8A, ZBTB8A, MARCKSL1, RBBP8NL, KDM4E, CCDC71, GMEB1, NFKB2, HPCA, DRD2, H2BC5, ARAP2, KDM4F, RPGRIP1L, LRRN2, NDUFAF3, RAB42, SYF2, STUM, MON1A, C1QL4, SMPDL3B, THEMIS2, TSFM, ITPKB, TMEM182, CELSR3, PFKFB4, TRAIP, CCDC82, ARTN, CUEDC2, EYA3, TTC12, IP6K2, IQCF3, WDR6, MORF4L1, NICN1, TRNAU1AP, NR6A1, ARHGAP9, DAG1, FNDC5, ABHD12, TRIM35

Column: media-2.xlsx-ST17-Unnamed_1
Caption: in size (N~2.5M) and yielded hundreds of novel loci for smoking-related behaviors (summarized in **Supplementary Table 1**)
Genes (33): JAZF1, P4HTM, MON1A, ARFRP1, IFRD2, RHCE, PPP1R14B, CFAP251, NDUFAF3, COQ8A, PPP6C, PRKAR2A, GPX1, PSMA4, TRIM35, H2BC5, PTK2B, CHRNA2, H4C8, DALRD3, MST1, DMAC2L, CELSR3, CABIN1, WDR6, SEMA3B, KLHDC8B, GMPPB, ATP23, CUEDC2, AMT, RHOA, QRICH1

Column: media-2.xlsx-ST18-Unnamed_1
Caption: in size (N~2.5M) and yielded hundreds of novel loci for smoking-related behaviors (summarized in **Supplementary Table 1**)
Genes (50): TSFM, TRIM35, RBBP5, PLXNB1, PHACTR4, RHCE, RHOA, SEMA3B, NDUFAF3, RBM6, PRSS16, DALRD3, OPRD1, P4HTM, ARFRP1, IFRD2, PSMA4, NCKIPSD, PRKAR2A, TMEM50A, H4C8, ATP23, STMN3, PTK2B, BTN3A3, WDR6, INHBE, GPX1, AMT, MACO1, H2BC5, CHRNA2, CELSR3, NICN1, MAU2, RNF123, EEF1AKMT3, RHD, PPP6C, CCDC71, TMEM81, CCDC88B, MON1A, SEMA3F, KLHDC8B, GMPPB, JAZF1, PPP1R14B, QRICH1, MST1

Column: media-2.xlsx-ST20-Supplementary_Table_20_Proteome-wide_association_study_PWAS_results_only_proteins_that_pass_multiple_correction_are_reported_validated_hits_highlighted_in_blue
Caption: in size (N~2.5M) and yielded hundreds of novel loci for smoking-related behaviors (summarized in **Supplementary Table 1**)
Genes (14): BTN2A2, TRMT61B, NT5C2, ATP23, BTN2A1, ABHD12, PCM1, BTN3A3, GPX1, OS9, CDC42BPA, GMPPB, TSFM, NEK4

Column: media-2.xlsx-ST22-Supplementary_Table_22_Convergence_of_genes_identified_in_TUD-EUR_across_methods_genes_not_identified_in_prior_smoking_GWAS_are_highlighted_in_bold
Caption: in size (N~2.5M) and yielded hundreds of novel loci for smoking-related behaviors (summarized in **Supplementary Table 1**)
Genes (236): NHSL3, IRX3, CDC25A, RABEPK, PRKAR2A, GUF1, RHD, RBBP5, P4HTM, COQ8A, CLU, NCKIPSD, LAMB2, TRAIP, SHISA5, BTN2A2, DBH, NEK4, KDM4A, UBA7, ZNF589, BSDC1, PDE4B, FTO, CUEDC2, CCDC88B, PSEN2, MCRS1, TMEM89, CHRNA4, DRD2, CENPW, CDHR4, CNNM2, SEMA3F, ARAP2, EYA3, TMEM182, TMEM81, SCN2A, NFASC, QARS1, GMPPB, H3C8, FBRS, UQCRC1, PTK2B, COL20A1, FNDC5, NFKB2, KDM4E, ELOVL1, IP6K2, ST3GAL3, IFRD2, RNF123, CTDSP2, MST1, ARIH2, S100PBP, PLET1, HYKK, WDR6, GPX1, KDM4D, SLC26A6, MORF4L1, SYF2, TRNAU1AP, ZBTB8A, OS9, ABHD12, ADAMTS7, AK2, BTN1A1, TENM2, PPP1R14B, CCDC82, ATP5MC3, PPP1R8, AGAP1, BTN2A1, CABIN1, C3orf62, SESN3, PSMA4, BDNF, NICN1, ATP23, ROBO2, DRC2, OPRD1, RHCE, MAML2, H4C3, ARPC5L, JMJD1C, CAMKV, DAG1, RANBP17, CWC15, SEMA3B, CIMIP7, C1QL4, PHACTR4, RBM5, METTL1, MAN1C1, FBXW12, ZGPAT, TRIM35, CFAP57, NR6A1, BSN, BTN3A3, GRM8, RSRP1, USP4, MAP4, ARFRP1, FAM76B, PTAFR, CEP57, USP19, ARTN, UQCC5, ABI1, ARF3, FPGT, PBRM1, MAST2, H4C8, CHRNB2, FCN3, MARCHF9, SLC25A20, DALRD3, RBBP8NL, ADAMTSL2, FAM163B, RPGRIP1L, ARHGAP9, TTC12, RPEL1, GOLGA3, ERMAP, NDUFAF3, COL7A1, IP6K1, CFAP251, NT5C2, GBE1, RHOA, MACO1, MYEF2, CRY2, UCN2, SLC9A2, TCTA, IHO1, APEH, STUM, GMEB1, RCC1, CHRNA3, ANKK1, SZT2, MON1A, SLC67A2, IMPDH2, GLT8D1, GINS1, CHRNA5, GOLGA1, KLHDC8B, CDS1, ZKSCAN8, VRK2, ITPKB, NR5A1, THEMIS2, WDR38, LSAMP, PFKFB4, H2BC5, DIDO1, GNAT1, SLC17A9, IREB2, TAF12, ZEB2, SCAI, CCDC71, QRICH1, FAM229A, YARS1, SLC12A1, SMPDL3B, SEMA6D, SRSF8, TSFM, LRRN2, ITIH1, RBM6, CHRNA2, AZIN2, PCM1, PPP6C, KCNMB1, RAB42, TMEM50A, MST1R, MTMR2, CDC42BPA, JAZF1, ANKUB1, CELSR3, MDK, IQCF3, HPCA, MARCKSL1, KDM4F, STX12, MIXL1, RNF13, PARP1, SKIC8, EEF1AKMT3, AMT, DMAC2L, HMGN4, PTPRF, LRRC53, TRMT61B, STMN4, LRRIQ3
